Source: Rummagene, which extracts columns of genes from supplementary tables. Genes are given as human symbols even where the study used another organism, and not in the table's order.

Genes (5): ALDH18A1, GLS, GLUD1, PYCR1, SLC1A5
Column: 13058_2019_Article_1141.nxml--Protein
Caption: For better understanding of the differences in glutamine utilization between the models (experiment **1**)  Histo-scores (H-score, mean ± stdev) and p values from selected antibodiesMAS98.06ALDH18A1cMYCGLUD1GLS1GSPYCR1SLC1A5

Genes (59): ACO2, SLC1A5, PYCR3, SLC38A4, IDH3G, SUCLA2, ME2, GPT2, PYCR1, GPT, SDHA, MDH2, SDHC, ME3, LDHB, SLC6A14, SLC38A11, SLC38A3, SDHB, SUCLG2, PYCR2, ALDH4A1, IDH1, ALDH18A1, PC, IDH2, OGDH, GLS, SLC7A6, GLUL, GCLC, GLUD1, SLC38A5, LDHC, IDH3B, SLC6A19, GSS, OGDHL, PDHA1, MDH1, MYC, SUCLG1, PRODH, IDH3A, ME1, GCLM, CS, GLS2, ACO1, DLAT, PDHB, SLC7A5, SLC7A8, SLC38A1, LDHA, FH, SLC7A7, DLST, ACLY
Column: 13058_2019_1141_MOESM5_ESM.docx-0-Gene_symbol
Caption: full overview of genes, expression levels and q values is given as Additional file **5**  Table with gene expression data from the 60 selected genes. The table gives information about gene symbols, probe names, the associated EC number, p values and q values, gene expression levels for both models (log2 transformed), log2 fold change, and fold change. The table includes the same color coding system as Fig. 2 in the article. The seven selected key genes are marked in bold (DOCX 23 kb)

Paper: PMC6518522
